Paper: PMC4167513
Source: Rummagene, which extracts columns of genes from supplementary tables. Genes are given as human symbols even where the study used another organism, and not in the table's order.

Column: 13104_2013_Article_3150.nxml--Symbol
Caption: After exposure to bevacizumab, different genes were up- and down-regulated compared to controls (Table **6**)  Fold change of gene expression in endothelial cells exposed to bevacizumab compared to endothelial cells exposed to ranibizumabKDRNOS3NFATC2PLA2G2EPRKCG
Genes (46): PPP3R2, KRAS, CASP9, PIK3R3, PLA2G12B, PIK3R5, MAPK11, MAP2K2, PLA2G10, CAV1, PLA2G1B, FLT4, GRB2, AKT1, MAPK1, PLA2G2E, PLA2G4B, PLA2G12A, PRKCB, ARNT, AKT2, PLCG1, PLA2G2F, PPP3R1, PPP3CC, PPP3CB, CDC42, PLA2G2A, HIF1A, PPP3CA, HSPB1, KDR, PLA2G5, MAP2K1, AKT3, VEGFD, PLA2G4A, BAD, PRKCA, PLA2G3, FLT1, HSP90AA1, PLA2G6, PLA2G2D, PLCG2, HRAS

Column: 13104_2013_Article_3150.nxml--MAPK12
Genes (42): PIK3R2, RAF1, NFATC2, RAC2, MAPK3, PIK3CD, SRC, MAPKAPK2, PIK3CB, PIK3CG, RAC1, SHC2, PDGFC, SPHK1, PTK2, NFATC3, HPRT1, PXN, NRAS, SPHK2, PIK3R1, VEGFC, PRKCG, PGF, NRP1, GAPDH, MAPK14, MAPK13, PTGS2, B2M, MAPKAPK3, NFAT5, ACTB, PIK3CA, NFATC4, NOS3, RPL13A, NFATC1, VEGFA, NRP2, VEGFB, SH2D2A

Column: 13104_2013_Article_3150.nxml--Gene_symbol
Genes (5): NOS3, PLA2G2E, KDR, NFATC2, PRKCG
